Paper: PMC13612015
Gene lists read by software from the paper's tables and supplementary files (Rummagene). Names were converted to human gene symbols, whatever the organism studied; row order is not kept.

Column: v1.xml-Table_A1-Gene_Name
Genes (6): IFIT1 CXCL10 RSAD2 IFNL1 IFNB1 IL6

Column: v1.xml-Table_A2-Primary_Antibody
Genes (6): GAPDH IFIT1 IFIH1 PABPC1 EIF2AK2 STAT1
